Source: Rummagene, which extracts columns of genes from supplementary tables. Genes are given as human symbols even where the study used another organism, and not in the table's order.

Genes (258): ATP6V1E1, GNA11, PSMC2, EIF4EBP1, LTBP2, ERGIC2, FILIP1L, POLR2H, SUPT4H1, ELN, SIDT2, CREB3, YPEL5, SDHAF4, MED10, CTSH, COPZ2, SAR1B, PIGS, RAB8A, TMEM98, PGAM1, POLR2J, HNRNPR, GLB1, TMEM208, TRAPPC1, STK38L, PLOD2, DPY30, HSD17B10, KDELR3, CCN5, DDHD2, TSPAN6, ENPP1, LRRC17, TMBIM4, PCMT1, TIMP1, SERPINA3, TMEM176B, PDCD5, DNAJC19, VCL, MRPL28, CSRP2, TGFB3, MDK, HNRNPAB, MOB4, REX1BD, SNAPIN, OSER1, MRPL4, DLC1, TIMM13, MFAP4, C6orf89, ARF5, CDC123, UBE2W, GATD1, MAML2, CIRBP, SIVA1, TSC22D1, NREP, AP2S1, TMEM14C, TMEM248, SEC23A, MYDGF, ZNHIT1, SENP6, PHLDB2, ACTA2, CTHRC1, NAGA, NDUFB2, DCTN5, TUT7, CSNK1G1, ZCCHC17, C1QTNF6, GTF2A1, MRPL18, RHOBTB3, UFSP2, DKK3, DCLK1, TMEM242, PDHB, COPS5, VPS41, SVBP, TAGLN, DDAH1, GMPS, CKS1B, CCNH, IDH2, CDC16, PIGY, GPS1, GLOD4, ARL14EP, GUCY1A1, CFDP1, ITGB1BP1, SDHC, FRZB, ABRACL, PGK1, MRPS16, PIGK, MRPL36, MYL9, CLTA, FAM162A, GGH, TCN2, CCDC25, TTYH2, RNMT, POSTN, CEP20, CAPZA1, ACTN1, WIPI1, PAFAH1B2, IMMP1L, SCFD1, TAF9, PSMB7, UVSSA, POLR2K, SH3PXD2B, SERTAD4, TNC, VPS25, PTN, PDLIM3, SLC16A2, CCDC12, CD200, DNPEP, MEA1, DCAKD, CLK4, SMAD7, SECISBP2L, PPP2CA, ZWINT, ATP6AP2, POLR2G, PXDN, SNRPD3, AOPEP, ECI2, ATP6V1D, YIF1A, CDR2L, FER, PDLIM1, AP1M1, FKBP11, TMEM147, SSU72, PLK2, BLVRB, PRAF2, RAB10, SLC35B2, MYH10, HIF1A, LOX, SSBP2, TVP23B, SNRPD1, CILP, GAS6, PALLD, DHRS1, MSRB3, TGIF1, GRINA, EIF1AX, WASHC3, GRB10, CDK4, ERP29, SDF2, PPP1R11, DCUN1D5, UBR1, SETD2, AK2, YIF1B, FOXP2, NDUFA8, TIMM23, MECOM, APRT, EGFR, CHCHD1, ZNF266, GJA1, TSPAN4, SCAMP4, SNAP23, GUCY1B1, UQCRFS1, SFRP2, TP53, PLPP5, ZC3H7A, DNAJA2, RNF181, OLFML1, BAD, TSG101, CTSK, KLF3, FAM156A, MRPL20, FHL2, PHPT1, EMC3, NNMT, P4HA3, TPM2, XBP1, OLFML2B, COPS3, GLMP, NDUFS4, CRIPT, ADK, MAT2B, USP16, PLD3, SPAG7, EXT1, PTPN2, TMEM119, MED21, FN1, ITGBL1, EIF4E, PSMB4, SCAMP3, COX5A, RUNX1, CAPRIN1, BNIP3, ZNF655, PLGRKT
Column: ncomms12260-s2.xlsx-GO_for_top250_POSTN_signature-Unnamed_2
Caption: Supplementary Data 1Gene expression enrichment and GO term annotation for Postn-lineage traced cells versus CD31-CD45-Postn- cells from MI injured heart or CD31-CD45- from uninjured heart (populations compared in Fig3)

Genes (14): IRF1, AVPR1A, ERRFI1, OPTC, ESR1, ADRA1A, GUCY1A1, PLAU, BMPER, ADM, F3, ANGPT2, ABCC9, NR3C2
Column: ncomms12260-s4.xlsx-GO_for_Act_vs_Deactive-Unnamed_25
Caption: Supplementary Data 3Gene expression changes and GO annotation between Postn+ lineage traced cells in Ang/PE actively injured hearts versus hearts 2 weeks after Ang/PE

Genes (244): ARL5C, CADM1, GADD45GIP1, INMT, SYT15, DIXDC1, PSPC1, ADAP2, HSD11B1, SPACA6, EPHA1, VRK3, FUZ, TIE1, PLAU, SGIP1, DENND11, RPAIN, FAM53C, AVPR1A, LAG3, POLA1, CSTA, DMAP1, KIAA1755, PNP, TYR, FBXL18, MCCC2, PAFAH1B3, SLC25A18, PLEK, SERPINE3, MDFI, ADORA3, ZBTB16, IRF8, LRRC55, PHYHD1, LRRC10B, ACBD4, EEF1AKMT1, TMEM91, GRIK2, INTS6, SLC22A5, IGFBP3, SYNPO2, ZNF692, METTL6, CXCL14, RTN2, DISC1, OPTC, BMPER, SLCO2B1, PCF11, CCL11, CORO6, CHRNB1, BTG2, DYNLT2, CDKN1C, CREBL2, TSFM, PLEKHF1, ORM2, FBLN7, ANGPT2, GCC1, ARHGAP28, SRSF3, ADM, ZNF616, MTO1, RTL3, XDH, RDH5, NEURL3, PDE4C, WDHD1, VIT, CLP1, GARIN4, CEBPD, ABCC9, AMD1, ACOT13, KDR, IL17RB, TMC4, TJAP1, SEPTIN4, JUNB, FTCD, MTR, GK5, PGLYRP1, PCDHGB5, SFRP4, FGL2, EME1, SNX32, PDE7B, MRPL49, ITGA2B, APEX2, TSC22D3, SYNM, MYO1F, ABCA3, CECR2, MRPS26, CLEC3B, OSCP1, NLRC3, PCDHGA9, IL36G, PHF13, RHOBTB1, SLC45A1, MME, P4HTM, UNC5CL, F3, TOX, CYRIA, CD4, P4HA1, PPM1K, PTGFR, GGT5, ATL1, TNIK, CES1, C2orf76, CYP1B1, ASPNAT, TRMT44, HLA-A, PYCARD, MAOB, NFKBIZ, RAB6B, RHBDD2, SYNGR4, CA5A, CAPS2, ADRA1A, ATP1A2, EPS8L1, PEG10, TIPARP, TMEM82, POU6F1, SLC10A1, TNK1, VIPR2, NLRX1, ENPP3, CNTNAP1, TTI2, DNAJB13, AFMID, CCL19, TELO2, TRPM5, ERRFI1, LOC102723996, ZNF526, CPNE9, USP11, CCDC78, PEX11G, GFRA1, ADSL, PRDM9, SFXN4, EPHA4, ADAT1, AGBL5, RHBDL2, PREX2, FMO5, CYP2E1, DNPH1, DDX3X, RAD23A, MAP3K8, CNTFR, ENPP5, ESR1, LSAMP, EFHB, CRX, CDCP1, TNFSF13, NABP1, IGSF9, ALOX12, GUCY1A1, ENPP2, YPEL1, CAPRIN2, ADAM8, LIFR, COL6A6, NECAB1, IL31RA, CACNA1A, MESP2, TMEM143, RGS20, SLC43A1, TOR4A, SLC40A1, IER5L, ARG1, IFITM1, CCDC169, CIMIP2A, TNNT3, NR3C2, PENK, CBX7, RBM12B, AAGAB, ADAMTSL1, CEP70, PROK2, IGF2BP3, IFITM5, DOCK9, IRF1, C19orf67, TEKT1, MCCC1, MATCAP1, CCL21, TM6SF1, MKNK2, ELAC1, SSH2, TMEM253
Column: ncomms12260-s4.xlsx-GO_for_Act_vs_Deactive-Unnamed_27
Caption: Supplementary Data 3Gene expression changes and GO annotation between Postn+ lineage traced cells in Ang/PE actively injured hearts versus hearts 2 weeks after Ang/PE

Genes (902): SLC25A4, EMILIN1, RPL17, DLGAP4, PPP1CA, CERCAM, HSPA5, SH3PXD2B, ARID5B, SCFD1, RCN3, CILP, MICAL2, TOMM6, GPC1, EMP2, COL4A1, SLC35A2, C11orf24, SFR1, MLEC, RHBDF1, HSP90AB1, LTBP2, PTN, MORF4L1, FKBP14, EIF1, NDUFS4, CREB3, PTGIS, ELOVL5, S100A4, TSTD2, FKBP1A, CTTN, PRICKLE1, CLTC, HNRNPC, SLC7A14, SGK1, CDV3, PDCD5, SWI5, ACAT2, SLC25A5, PDIA3, RPL13A, FBLN2, LTO1, TRAPPC1, MLF2, KDM1B, CAVIN3, SPCS2, PQBP1, SEC61G, USP16, MPV17L, AIG1, ATP6V1E1, RPL4, SLC39A1, PRNP, PSMD7, RAD9A, ENTPD4, MFF, PABPC1, PPP2R3C, TCF4, POLR2L, ZCRB1, CPOX, SNX4, PTMA, ARHGEF2, COL5A1, ODC1, FLNA, RPS27, SULT1A1, HOOK2, COPA, SP1, GAPDH, PRDX6, MEMO1, CMPK1, SLC25A37, AKR1B10, CTSD, LOXL2, ASS1, NOTCH2, PCBP2, RPS12, TNFRSF12A, RBX1, DNAAF10, TYMS, CHMP2B, RHOA, OSTC, RPS19, PDLIM3, ATP6AP2, ADAM9, CDC20, SNRPD3, RSPH3, ADAMTS2, NUCB1, QSOX1, PGPEP1, COL6A6, JMJD8, BANF1, FANCL, PPIP5K1, ARPC2, DDOST, PGK1, EEF1B2, SCPEP1, SPARC, NRAS, P4HA3, ITGA5, MDK, MFAP5, GORASP2, SMC5, DNM2, CCDC80, SLC7A11, VAMP5, HM13, PON3, FTH1, RPL35, RHOC, HNRNPAB, EMP3, RPL3, ARL1, TMOD1, COL8A1, ACTN1, GSN, SNRPD1, RPL21, TUBA1B, SUZ12, RAP1B, SAP18, MFGE8, UBE2N, FNDC1, SSU72, UGP2, CARF, HNRNPA2B1, GDI2, FSTL3, CD63, CIAO2A, SRP72, SRP19, TPM1, MAPK1IP1L, PPIA, P4HB, NRF1, BTF3, RPL34, UNC13D, VIM, CLTA, NR1D1, SSR2, SEC24A, UBXN1, PDCD4, PLK4, CIMIP2A, ARGLU1, GABARAP, AP2A2, PRRC2C, GTF2A2, RAB1A, CAPNS1, MYL6, PLAGL1, UNC5B, YBX1, SYNRG, DPYSL2, CHCHD3, DYNLL1, ERG28, MDN1, FAM110B, STRAP, MANF, RPS4X, DDHD2, DCUN1D5, OSTF1, VAMP7, CCN2, UFM1, CST6, ZDHHC21, SETD1B, GJB5, EMB, RNMT, LPCAT3, YIPF5, OTUB1, HMGN2, ZNF780A, METTL2A, IPO4, SYT11, TIMM23, PLSCR3, FBN1, WTAP, BORCS7, GADD45GIP1, CHPF, UBC, PPA1, DDX46, ACOT7, DPYSL3, PSMC3IP, CAPZB, RPS24, CXorf38, SLC3A2, OGA, SEC61B, ATOX1, THBS2, RPL36AL, ALG6, RPL10, FHL2, SLC24A5, ATP5MC2, COL4A4, TAGLN2, TNS3, RPL41, TIMP3, HEG1, VPS25, RPLP1, RPL28, CRELD2, POGLUT2, SSR4, IGFBP7, UTRN, GARRE1, MBD2, RPS8, PRR15, USP9X, REEP5, PPP1R11, H3-3A, NME2, YDJC, CCDC28B, SURF4, RPL23A, IFRD2, MAEA, CCDC82, PNRC2, BMPR2, MAP3K5, RPS5, MYOF, UBA52, RPLP0, COPZ1, POSTN, COX4I1, TNC, RPS16, ALG5, MYL12A, DDX54, LOXL3, COL12A1, CTHRC1, CIAO1, PPP2CA, PXDN, TXNDC5, DHX37, SFRP1, TGFB3, SARNP, GSTP1, RBM25, SERF2, SMAD7, MAPK12, EIF1AX, CNTD1, UBE2V1, SKIL, DIAPH1, CDH2, MYO1H, TMED1, UBB, CCN4, COPS6, HSD11B1, NDUFB6, RPN2, B4GALT1, RAB5A, GANAB, MNDA, HSP90B1, LMNA, NPTN, LOX, LSAMP, RNF213, SENP1, VDAC1, TMED2, RPS3, FAM3C, DYNC1I2, TULP4, ZC3H15, CYB5R3, C1QTNF6, TMED3, DEGS1, CDH3, RTN4, F2R, PFN1, CZIB, SAR1A, IGF2R, CTNNB1, PDPN, GSTM1, NFIB, ITM2B, DAG1, PBRM1, IFITM2, VEGFD, FOXP1, NNMT, LRRC59, RPS26, SUB1, CCNC, ESD, ERP29, SRA1, COXFA4, SUPT4H1, RPL23, ZNF655, RPL31, CHMP5, SOD1, ENO1, PAK2, FAM91A1, CRIP1, CNIH1, TMF1, CANX, WASHC4, PALLD, LARS2, EXT1, XBP1, RPS10, MED13L, FKBP11, COX17, TMEM176B, PACC1, RPS28, BICD2, CCDC30, KLHL32, LRRC8A, RPS7, MTPN, CYBRD1, PRELP, DHRS7, ATP5MJ, TATDN1, PSMA2, LGALS1, SYNJ2, FXYD6, GOLGA7, NDUFA11, SNRPN, C5orf15, PRELID1, ATP5F1E, BST2, HNRNPA1, SYMPK, LPL, PKM, FAU, AFF4, SPRED1, RPS23, EEF1G, CARHSP1, RAB2A, COPE, EPRS1, IDH1, FUNDC2, SLC35B1, POLE, ATP5PD, PPP1R14B, FN1, SYNPO, TRAF5, SDC4, PSMB4, DAP, KLF10, ATP5PF, DYNLT1, COX6B1, FKBP7, CTCFL, CALM1, LEPROTL1, RPL5, PAN3, LRRC61, DSE, FADS6, GSTA3, RPS11, CLCN4, MTCH2, UQCRQ, C1QTNF3, HSPA4L, RSPRY1, MYH9, WDR38, UGDH, PRKN, AEBP1, LPAR1, TIMP1, G0S2, SERPINA3, CAST, TPM2, DDAH1, FIS1, ATP5MK, TRIM6, ATP6V0C, PRAF2, PHLDB2, ARL8B, PTPN11, PLP2, TBATA, NSA2, RHOQ, RPSA, GOLGB1, DNPEP, RBM26, CALM2, RPL18A, RNF181, MAMDC2, DST, WWTR1, PRG4, NSL1, SELENOS, RPS15A, SUMO2, ATP5MG, RPS27L, HMGN1, PARK7, RAB10, COL1A2, CDK4, FAR2, TMEM167A, TCP1, SPC24, PLEC, PSMB6, PANX1, AK1, SCD5, CMKLR1, PDLIM1, ATP6V0B, CTSH, PGM3, HNRNPUL2, LRRN4CL, RPL22L1, RPL9, RPL30, GNB1, FSTL1, CP, FADS3, CSRP2, GUCY1A1, ATP5IF1, C6orf47, SH3GLB1, MAU2, TSKU, SLC43A3, MAP3K15, MAPRE1, IER3IP1, SNX22, COL1A1, BUB3, EIF4EBP1, ITFG1, PABPC4, RPGRIP1, AP2M1, WDR1, EFEMP2, FKBP10, MYL12B, MAGED1, SLC38A2, RRAGC, SMC3, MZT1, FAT1, HLCS, FBN2, SULF2, GRK4, EME1, RPL18, FXN, SOD3, NECAB1, RPS2, NAV1, ANXA1, IDH3A, CCNH, COPB2, ENTPD2, KHSRP, DNAJC10, SIRT6, SCYL3, PPIB, ERH, PHF5A, PCOLCE2, CELF2, EIF5A, TMEM98, PRDX2, MMP14, CKAP4, PSMC3, COMMD3, UAP1, KDM6B, ALDOA, PMEPA1, RPL8, MYL9, SRP54, RPL14, CCL19, BCCIP, DTNB, SLC2A3, YWHAB, PLK2, RAN, ZFHX3, CTSA, RPS18, CDK2AP1, MRTFB, RAB33B, TXNL4A, TCEAL8, GPR39, SMC2, PDIA6, NEK7, KANSL2, PAM, C11orf58, PDLIM7, SSRP1, ZNF605, ECE1, C6orf89, ADAM10, ALKBH5, CETN3, RPL32, RBM3, DCLRE1C, SULF1, MFAP2, TTC23, DHRS3, CENPP, NEURL3, RASA1, RPS29, MMP23B, STAT3, PLPP5, ITGB5, TAB2, TRIB1, TP53, VCAN, BGN, SDHB, PGAM1, JUP, ANXA3, VPS41, RPLP2, UVSSA, CFL1, DCTN5, HSPA12A, RPL39, SH3BGRL, RPL15, APP, PLOD2, HIF1A, ATP2A2, MFAP4, VMP1, JAG1, FAM162A, ANXA2, BHLHE41, NDUFA2, RPL13, LTBP4, RPTOR, POLR2K, ZMYND8, MRPL36, ATP5F1A, TECR, TTLL5, UFSP2, EIF2S2, ANXA8, PLEKHH1, RUNX1, LRP1, SVBP, NREP, COX5A, GPR153, ARPC4, REX1BD, IMP3, RPS14, GPX7, SNX7, RPL7A, COX7A2, TRMT10A, RAB18, ST3GAL1, TXNDC17, IFT20, CD44, PLS3, GYG1, SMOC2, SEC23A, GLOD4, B3GALNT2, SERPINB1, LOXL1, RPL27A, CCN5, DCLK1, AK2, PRDX5, NSD1, RSL24D1, COPZ2, CARM1, CES1, RACK1, SNAP23, ATP5F1C, SERPINH1, HMGB1, EIF3L, RPS20, HINT1, PRICKLE3, MRPL54, SPIN1, MTMR2, RPS17, SCHIP1, SKI, AHNAK2, RPL29, KGD4, RBM8A, TMEM50A, RPL36, CAPZA1, S100A11, SYNGR2, NANS, DCAF13, MDH1, TRAPPC13, FAM156A, RPS9, DNAJC14, SNRPE, CLVS1, SRP9, INPP5K, RAB31, TMSB10, COL14A1, POLR2I, PRDX1, ELN, MORF4L2, UBE2D3, FYRD1, ITGAV, NDUFB11, RNASET2, PSMC2, EEF1A1, PIEZO2, PCSK6, UBE2W, ADRM1, PSMD8, COL3A1, TPT1, TMEM181, SERPINE2, RPL26, RPL19, ASPN, CCDC12, ATP5F1D, B3GAT2, SND1, S100A6, UBL5, PTPRS, TSPAN6, GSK3B, CFDP1, BCAP31, CDC16, TAGLN, NOP10, CHCHD1, TM2D2, SARAF, HGF, TMEM43, PTP4A1, TTYH2, RPN1, RAB11A, PCOLCE, VPS13D, MRPL20, P4HA1, NFKB2, SNX3, MRPS34, TRIM47, ACTA2, TNFRSF1A, ZRANB2, MT-ATP6, SDHC, TSPAN4, NME1, DDX39A, MIF, COL4A2, AGBL5, NR4A2, AP3S1, NCK1, SFRP2, GALNT2, GRB10, PPIC, SSR3, RPL24, HSPA13, ACTB, RPS25, CUL4A, KDELR2, RRBP1, KDELR3, ENTPD7, CALR, NUP98, RPL36A, TMSB4X, SEC61A1, RPS13, CEMIP2, YPEL5, RAPGEF4, SEC31A, SOCS2, IQCK, BIRC6, CAPN12, MED12L, ARPC5, BCL10, RDH13, TCEA3, HSPA8, SET, CHCHD2, LAMB2, PSMA4, ZWINT, HSPE1, IQGAP1, CNN3, COPS4, FTL, MSN, TMEM234, PFDN4, CD248, ZNF488, SLX1B, RFC1, PAMR1, POGLUT3, COL5A2, GNAI2, LYRM4, MACROH2A1, TIMM13, GJA1, NAP1L1, PAX6, ACTR3, OCEL1
Column: ncomms12260-s3.xlsx-1048_heatmapOrder_Fig7_annotati-Unnamed_8
Caption: Supplementary Data 2The average gene expression levels shown in the heat map of the 1048 genes with >5 TPM in at least one cell and differentially expressed between cell population groups in figure 7f with 5% FDR

Genes (16): CCN4, COL1A1, TNC, ELN, ACTA2, COL1A2, ADAM12, FBN1, POSTN, CCN2, FN1, TCF21, LOX, PDGFRA, COL3A1, MFAP2
Column: ncomms12260-s3.xlsx-fig3gAverage-Unnamed_5

Paper: PMC5512625
